Source: Rummagene, which extracts columns of genes from supplementary tables. Genes are given as human symbols even where the study used another organism, and not in the table's order.

Genes (9): CD244, CD48, CD84, LY9, SLAMF1, SLAMF6, SLAMF7, SLAMF8, SLAMF9
Column: fimmu-07-00004.nxml--Unnamed_0
Caption: of the IgV domains in trans (4, 5). Exceptions to this homotypic engagement are SLAMF**2**  Slamf receptors and their adaptor SAP modulate susceptibility to microbesSLAMF1SLAMF2SLAMF3SLAMF4SLAMF5SLAMF6SLAMF7SLAMF8SLAMF9SAP

Paper: PMC4718992
